Gene lists read by software from the paper's tables and supplementary files (Rummagene). Names were converted to human gene symbols, whatever the organism studied; row order is not kept.

Genes (6): CCND1 CDK2 MDM2 MYC TP53 VEGFA
Column: pone.0072303.pdf-1-Unnamed_0

Genes (20): ATM ATR CDKN1A CXCR4 DYRK2 FAS FGF2 FOXM1 IFNA1 KLF4 LATS2 MAPK14 PDGFRB PPM1D PTTG1 SERPINB5 SFN SGK1 TCF7L2 TLR3
Column: pone.0072303.pdf-1-Unnamed_2

Genes (6): CXCR4 E2F1 EGFR HIF1A TGFB1 TP53
Column: pone.0072303.pdf-2-Unnamed_0

Genes (10): AATF ATM ATR BCL3 CHEK2 DKK1 GAPDH IFNA1 SIAH1 TLR3
Column: pone.0072303.pdf-2-Unnamed_2

Genes (114): AATF AR ATF3 ATM ATR AURKA AXIN1 BCL2 BCL3 BCL6 BRCA1 BTG2 CCNA2 CCND1 CD44 CDC25A CDK2 CDK4 CDK5 CDK9 CDKN1A CDKN1B CDKN2A CHEK1 CHEK2 CIAPIN1 CXCR4 DDX5 DKK1 DUSP5 DYRK2 E2F1 EGFR EIF2AK2 ELAVL1 ERBB2 ESR1 EZH2 FAS FGF2 FHL2 FOS FOXM1 GAPDH H2AZ1 HDAC1 HIF1A HIPK2 HIPK4 HOXA11 HSP90AB1 HSPA4 HTATIP2 ICAM1 ID3 IFNA1 IGF1R IGFBP7 IL6 KLF4 LATS2 LTF MAPK1 MAPK14 MAPK8 MAPK9 MCTS1 MDM2 MDM4 MMP2 MUC1 MYC MYCN MYO18A NME1 NOTCH1 NTN1 NUCLEOLIN PADI4 PDGFRB PLAUR POU4F1 PPM1A PPM1D PRKCA PRKD1 PRKDC PRKG1 PRKN PSMD10 PTEN PTGS2 PTTG1 RAF1 RREB1 S100A2 SERPINB5 SERPINF1 SFN SGK1 SIAH1 SLC2A1 SOX4 TCF7L2 TFDP1 TGFA TGFB1 THBS1 TLR3 TP53 VEGFA VRK1 YBX1 ZMAT3
Column: pone.0072303.s001.docx-0-Node_A
Caption: a logical model of the p53 system was constructed (Figure 1, Table S1 in **File S1**)  Combined supporting information file containing Figures S1–S5 and Tables S1–S11. (DOCX)  Click here for additional data file

Genes (171): AATF ABCB1 ABCC1 AIFM2 APAF1 AR ARID3A ATF3 ATR AXIN1 BAK1 BAX BBC3 BCL2 BCL3 BCL6 BDKRB1 BNIP3L BRCA1 CALD1 CASP8 CCNA2 CCNB1 CCND1 CCNG1 CD44 CD58 CD59 CD82 CDC20 CDC25A CDK2 CDK4 CDK5 CDKN1A CDKN1B CDKN2A CHEK1 CHEK2 CKB CKM CKS2 COL18A1 CXCR4 DDB2 DDIT4 DKK1 DUSP2 DUSP4 DUSP5 DYRK2 E2F1 ECT2 EDA2R EGFR EIF2AK2 EPHB4 ERBB2 ESR1 EZH2 FAS FDXR FEN1 FGF2 FHL2 FOS FOXM1 GADD45A GAPDH GSDME GSTP1 GTSE1 HDAC1 HIC1 HIF1A HMMR HNF4A HSP90AB1 HSPA4 ICAM1 ID3 IER3 IFI16 IFITM2 IGF1R IGFBP1 IGFBP7 IL6 IQCB1 ISG15 KAT2B KLF4 KRT19 KRT8 LATS2 LTF MAP4 MAP4K4 MAPK1 MAPK14 MCL1 MDM2 MDM4 MGMT MMP1 MMP13 MMP2 MSH2 MYC MYCN NLRC4 NME1 NOTCH1 NR2C1 NUCLEOLIN PCBP4 PCNA PDGFRB PDRG1 PEG3 PERP PIDD1 PLAUR POU4F1 PPM1D PRC1 PRKCA PRKG1 PRSS50 PSEN1 PTEN PTGS2 RAD51 RAF1 RECQL4 RGCC RGS16 RPRM RRM2B S100A2 S100A6 SEMA3B SERPINB5 SERPINF1 SESN2 SFN SGK1 SIAH1 SIVA1 SLC2A1 SLC2A4 SLC6A6 SP7 TCF7L2 TFDP1 TGFA TGFB1 THBS1 TIGAR TLR3 TNFRSF10A TNFRSF10B TP53 TP53AIP1 TP53I13 TP53INP1 VEGFA WWP1 XAF1 YBX1 ZMAT3
Column: pone.0072303.s001.docx-0-Node_B

Genes (84): ACE ANKRD1 AR ATIC AXIN1 BAK1 BAX BCKDHA BCKDHB BCL2 BRCA1 CAPNS1 CCL16 CCNA2 CCND1 CCNG1 CD40LG CD68 CD9 CDC25A CDK2 CDK4 CDK7 CHEK2 CKAP4 CSNK2A1 CSNK2A2 DAXX DST DUSP5 E2F1 EGFR ELANE ELAVL1 EP400 ERBB2 ESR1 FGF2 FOS FOXM1 H2AX HEPH HIF1A HOOK1 IFI27 IFNA1 IL4 IL6 JUN LRP6 MAF MAPK1 MAPK8 MAPK9 MDM2 MMP2 MYC MYCN NFKBIA NPM1 NTRK1 PCNA PGA4 POLD3 POU4F1 PPM1D PRKCA PRKG1 PRKN PTGS2 RAF1 RASD1 RBMX2 SLC2A4 TCHP TGFA TGFB1 TNK2 TOPBP1 TP53 VEGFA WAS YBX1 ZNF331
Column: pone.0072303.s001.docx-1-Node_A

Genes (78): ABCB1 ALB ANXA2 ATF3 BAK1 BAX BCL2 BCL3 BNIP3 BRCA1 CCNA1 CCNA2 CCNB1 CCND1 CD9 CDC20 CDK2 CDK4 CDK5 CDKN2A CHEK1 CHEK2 CKAP2 CKM CXCR4 E2F1 EGFR ERBB2 ESR1 FAS FEN1 FHL2 FOS GADD45A GDF15 HAMP HDAC5 HIF1A ICAM1 IFI27 IL6 KCNQ1 KLF4 LEFTY2 LITAF MAPK1 MAPK8 MAPK9 MCL1 MMP1 MMP2 MYC NANOG NCOA4 NOTCH1 NUDT6 PCNA PLEKHG5 PLPPR1 PLPPR4 POMC PSEN1 PTGS2 RAF1 SHH SLC2A1 SLC2A4 SOD2 SP7 STMN3 TGFB1 TGFBI TMEFF2 TNFRSF10B TOP3B TP53 TP53I3 VEGFA
Column: pone.0072303.s001.docx-1-Node_B

Genes (20): ATM ATR AURKA BTG2 CDK5 ERBB2 FAS HTATIP2 MAPK8 MAPK9 MCTS1 MDM2 MYC NUCLEOLIN PRKD1 PRKDC PTTG1 SOX4 TGFB1 YBX1
Column: pone.0072303.s001.docx-2-Node_B

Genes (77): AIFM2 APAF1 AR ATF3 BAK1 BAX BBC3 BCL2 BCL3 BNIP3L CASP8 CCNG1 CD44 CDC25A CDKN1A CDKN1B CDKN2A CKS2 COL18A1 CXCR4 DDIT4 DKK1 DUSP2 DUSP4 ECT2 EGFR EPHB4 ESR1 EZH2 FAS FDXR FGF2 FHL2 FOS GADD45A GSDME GSTP1 HNF4A IER3 IFI16 IFITM2 IGF1R IGFBP7 IL6 LATS2 MAP4K4 MCL1 MSH2 NLRC4 NOTCH1 PCBP4 PDGFRB PEG3 PERP PIDD1 PRKCA PRSS50 PSEN1 PTEN PTGS2 SEMA3B SERPINB5 SFN SGK1 SIAH1 SIVA1 TCF7L2 TGFA TIGAR TLR3 TNFRSF10A TNFRSF10B TP53AIP1 TP53INP1 VEGFA WWP1 XAF1
Column: pone.0072303.s001.docx-3-Node_A

Genes (51): APAF1 AR ARID3A BAK1 BCL2 BRCA1 CD59 CDK4 CDKN1A CDKN1B CDKN2A CKB DDB2 DDIT4 DKK1 EGFR EZH2 FGF2 FHL2 FOXM1 GADD45A GAPDH HIF1A HNF4A IFI16 IFITM2 IGF1R IGFBP7 IL6 LATS2 MCL1 MSH2 MYC NME1 NOTCH1 PCBP4 PPM1D PRKCA PSEN1 PTEN PTGS2 RRM2B S100A6 SESN2 SFN SGK1 TFDP1 TGFA TIGAR VEGFA WWP1
Column: pone.0072303.s001.docx-4-Node_A

Genes (29): ABCB1 ATM BCL2 BRCA1 CCNA2 CCND1 CDK2 CDKN1B CXCR4 E2F1 EGFR ESR1 FGF2 FOS HIF1A IFNA1 IL6 MAPK8 MDM2 MMP1 MMP2 MYC NOTCH1 PRKCA PTEN PTGS2 TGFB1 TP53 VEGFA
Column: pone.0072303.s001.docx-5-Selected_gene

Genes (26): AATF ATM ATR BCL3 CDKN1A CHEK2 CXCR4 DKK1 DYRK2 FAS FGF2 FOXM1 GAPDH IFNA1 KLF4 LATS2 MAPK14 PDGFRB PPM1D PTTG1 SERPINB5 SFN SGK1 SIAH1 TCF7L2 TLR3
Column: pone.0072303.s001.docx-6-Protein_A

Genes (19): AATF BAX CCNB1 CDK4 CDK5 CHEK1 CHEK2 CXCR4 DYRK2 FAS FGF2 MAPK8 MMP2 MYCN SGK1 SIAH1 TLR3 TNFRSF10B TP53AIP1
Column: pone.0072303.s001.docx-6-Protein_B

Genes (198): AATF ABCB1 ABCC1 AIFM2 APAF1 AR ARID3A ATF3 ATM ATR AURKA AXIN1 BAK1 BAX BBC3 BCL2 BCL3 BCL6 BDKRB1 BRCA1 BTG2 CALD1 CASP8 CCNA2 CCNB1 CCND1 CCNG1 CD44 CD58 CD59 CD82 CDC20 CDC25A CDK2 CDK4 CDK5 CDK9 CDKN1A CDKN1B CDKN2A CHEK1 CHEK2 CIAPIN1 CKB CKM CKS2 COL18A1 CXCR4 DDB2 DDIT4 DDX5 DKK1 DUSP2 DUSP4 DUSP5 DYRK2 E2F1 ECT2 EDA2R EGFR EIF2AK2 ELAVL1 EPHB4 ERBB2 ESR1 EZH2 FAS FDXR FEN1 FGF2 FHL2 FOS FOXM1 GADD45A GAPDH GSDME GSTP1 GTSE1 H2AZ1 HDAC1 HIC1 HIF1A HIPK2 HIPK4 HMMR HNF4A HOXA11 HSP90AB1 HSPA4 HTATIP2 ICAM1 ID3 IER3 IFI16 IFITM2 IFNA1 IGF1R IGFBP1 IGFBP7 IL6 IQCB1 ISG15 KAT2B KLF4 KRT19 KRT8 LATS2 LTF MAP4 MAP4K4 MAPK1 MAPK14 MAPK8 MAPK9 MCL1 MCTS1 MDM2 MDM4 MGMT MMP1 MMP13 MMP2 MSH2 MUC1 MYC MYCN MYO18A NLRC4 NME1 NOTCH1 NR2C1 NTN1 NUCLEOLIN PADI4 PCBP4 PCNA PDGFRB PDRG1 PEG3 PERP PIDD1 PLAUR POU4F1 PPM1A PPM1D PRC1 PRKCA PRKD1 PRKDC PRKG1 PRKN PRSS50 PSEN1 PSMD10 PTEN PTGS2 PTTG1 RAD51 RAF1 RECQL4 RGCC RGS16 RPRM RREB1 RRM2B S100A2 S100A6 SEMA3B SERPINB5 SERPINF1 SESN2 SFN SGK1 SIAH1 SIVA1 SLC2A1 SLC2A4 SLC6A6 SOX4 SP7 TCF7L2 TFDP1 TGFA TGFB1 THBS1 TIGAR TLR3 TNFRSF10A TNFRSF10B TP53 TP53I13 TP53INP1 VEGFA VRK1 WWP1 XAF1 YBX1 ZMAT3
Column: pone.0072303.s001.docx-7-Node_name

Genes (197): AATF ABCB1 ABCC1 AIFM2 APAF1 AR ARID3A ATF3 ATM ATR AURKA AXIN1 BAK1 BAX BBC3 BCL2 BCL3 BCL6 BDKRB1 BNIP3L BRCA1 BTG2 CALD1 CASP8 CCNA2 CCNB1 CCND1 CCNG1 CD44 CD58 CD59 CD82 CDC20 CDC25A CDK2 CDK4 CDK5 CDK9 CDKN1A CDKN1B CDKN2A CHEK1 CHEK2 CIAPIN1 CKB CKM CKS2 COL18A1 CXCR4 DDB2 DDIT4 DDX5 DKK1 DUSP2 DUSP4 DUSP5 DYRK2 E2F1 ECT2 EDA2R EGFR EIF2AK2 ELAVL1 EPHB4 ERBB2 ESR1 EZH2 FAS FDXR FEN1 FGF2 FHL2 FOS FOXM1 GADD45A GAPDH GSDME GSTP1 GTSE1 H2AZ1 HDAC1 HIC1 HIF1A HIPK2 HIPK4 HMMR HNF4A HOXA11 HSP90AB1 HSPA4 HTATIP2 ICAM1 ID3 IER3 IFI16 IFITM2 IFNA1 IGF1R IGFBP1 IGFBP7 IL6 IQCB1 ISG15 KAT2B KLF4 KRT19 KRT8 LATS2 LTF MAP4 MAP4K4 MAPK1 MAPK14 MAPK8 MAPK9 MCL1 MCTS1 MDM2 MDM4 MGMT MMP1 MMP13 MMP2 MSH2 MUC1 MYC MYCN MYO18A NLRC4 NME1 NOTCH1 NR2C1 NTN1 NUCLEOLIN PADI4 PCBP4 PCNA PDGFRB PDRG1 PEG3 PERP PIDD1 PLAUR POU4F1 PPM1A PPM1D PRC1 PRKCA PRKD1 PRKDC PRKG1 PRKN PRSS50 PSEN1 PSMD10 PTEN PTGS2 PTTG1 RAD51 RAF1 RECQL4 RGCC RGS16 RPRM RREB1 RRM2B S100A2 S100A6 SEMA3B SERPINB5 SERPINF1 SESN2 SFN SIAH1 SIVA1 SLC2A1 SLC2A4 SLC6A6 SOX4 SP7 TCF7L2 TFDP1 TGFA TGFB1 THBS1 TIGAR TLR3 TNFRSF10A TNFRSF10B TP53I13 TP53INP1 VEGFA VRK1 WWP1 XAF1 YBX1 ZMAT3
Column: pone.0072303.s002.xlsx-U2OS_SaOS2-Gene_symbol
Caption: Gene expression data. The median values of gene expression levels in microarray experimental data are listed: the data for U2OS and SAOS2 cells are on Sheet 1 and the data for HCT116 cells on Sheet 2. Fold changes for different comparisons and their log10 are given.(XLSX)  Click here for additional data file

Genes (166): AATF ABCB1 ABCC1 APAF1 AR ARID3A ATF3 ATM ATR AXIN1 BAK1 BAX BBC3 BCL2 BCL3 BCL6 BDKRB1 BNIP3L BRCA1 CALD1 CASP8 CCNA2 CCNB1 CCND1 CCNG1 CD44 CD58 CD59 CDC20 CDC25A CDK2 CDK4 CDK5 CDK9 CDKN1A CDKN1B CDKN2A CHEK2 CKB CKM CKS2 COL18A1 CXCR4 DDB2 DDIT4 DDX5 DKK1 DUSP2 DUSP4 DUSP5 DYRK2 E2F1 ECT2 EGFR ELAVL1 EPHB4 ERBB2 ESR1 EZH2 FDXR FEN1 FGF2 FHL2 FOS FOXM1 GADD45A GSDME GSTP1 GTSE1 H2AZ1 HDAC1 HIC1 HIF1A HIPK2 HIPK4 HMMR HNF4A HOXA11 HSPA4 HTATIP2 ICAM1 ID3 IER3 IFI16 IFITM2 IFNA1 IGF1R IGFBP1 IGFBP7 IL6 IQCB1 KLF4 KRT19 KRT8 LATS2 LTF MAP4 MAP4K4 MAPK1 MAPK14 MAPK8 MAPK9 MCL1 MCTS1 MDM2 MGMT MMP1 MMP13 MMP2 MSH2 MYC MYCN NOTCH1 NR2C1 NTN1 NUCLEOLIN PADI4 PCBP4 PCNA PDGFRB PERP PIDD1 PLAUR POU4F1 PPM1A PPM1D PRC1 PRKCA PRKDC PRKG1 PRKN PSEN1 PSMD10 PTEN PTTG1 RAD51 RAF1 RECQL4 RREB1 RRM2B S100A2 S100A6 SEMA3B SERPINB5 SERPINF1 SESN2 SFN SGK1 SIAH1 SLC2A1 SLC2A4 SLC6A6 SOX4 SP7 TCF7L2 TFDP1 TGFA TGFB1 THBS1 TIGAR TLR3 TNFRSF10A TNFRSF10B TP53INP1 VRK1 WWP1
Column: pone.0072303.s002.xlsx-HCT116-Gene_symbol

Paper: PMC3762865
